Paper: PMC9237045
Source: Rummagene, which extracts columns of genes from supplementary tables. Genes are given as human symbols even where the study used another organism, and not in the table's order.

Column: 41467_2022_31322_MOESM5_ESM.xlsx-Amplicon_sequencing_libraries-Unnamed_1
Caption: [98 °C for 30 s, 58–60 °C for 30 s, and 72 °C for **1**]  Supplementary Data 1
Genes (5): BCL11A, CCR5, FANCF, MYC, RAG1
